Paper: PMC10354070
Source: Rummagene, which extracts columns of genes from supplementary tables. Genes are given as human symbols even where the study used another organism, and not in the table's order.

Column: 41598_2023_38746_MOESM2_ESM.xlsx-Primers_for_real-time_PCR-Unnamed_1
Caption: using Quant Studio 12K Flex (Applied Biosystems) using the primers listed in Supplementary Table **S2**  Supplementary Information 2
Genes (14): EGF, EGFR, ERBB2, ERBB3, ERBB4, EXT1, EXTL2, EXTL3, GAPDH, GLCE, HS2ST1, HS3ST1, HS6ST1, NDST2
